Gene lists read by software from the paper's tables and supplementary files (Rummagene). Names were converted to human gene symbols, whatever the organism studied; row order is not kept.

Genes (18): SQLE, MMP14, MMP2, BACE1, APP, PGD, TERT, MET, FUT7, STAT1, DNMT1, DYRK1A, MAPT, ABCB1, ST3GAL3, MAPK14, BCL2, FUT4
Column: cimb-47-00324.nxml-Table_2-Common_Name

Paper: PMC12110739
